Paper: PMC6332859
Source: Rummagene, which extracts columns of genes from supplementary tables. Genes are given as human symbols even where the study used another organism, and not in the table's order.

Column: 12885_2019_Article_5286.nxml--Expression_level
Caption: stage of breast cancer. The results showed a significant negative association between expression of E**6**  Associations between expression level of TGF-β, IL-17, IL-6, IL-1, TNF-α, NF-κB, ROS, RNS, BRCA1 and BRCA2 with breast cancer and presence of HPVCorrelation CoefficientTGF-βIL-17IL-6IL-1TNF-αNF-κBROSRNSBRCA1BRCA2
Genes (7): BRCA1, BRCA2, FAM20C, IL17A, IL1B, IL6, ROS1
